Paper: PMC8436549
Gene lists read by software from the paper's tables and supplementary files (Rummagene). Names were converted to human gene symbols, whatever the organism studied; row order is not kept.

Column: 12916_2021_2082_MOESM2_ESM.docx-0-gene
Caption: Nextseq 500 (Illumina, CA, USA) with paired-end reads with a target sequencing depth of **1**  Additional file 2:. Table S1. List of genes included in the 168-gene panel (Lung Plasma, Burning Rock Biotech). Table S2. Distribution of ROS1 fusions among the 220 patients with single ROS1 fusion and 15 patients with non-reciprocal/reciprocal ROS1 translocations. Table S3. Detailed breakpoint information for the non-reciprocal/reciprocal ROS1 translocations detected in the cohort. Table S4. Response to crizotinib of ROS1-rearranged lung cancers. Table S5. Clinicopathologic characteristics of the patients with single ROS1 fusions and non-reciprocal/reciprocal ROS1 translocations. Table S6. Treatment outcomes on first-line crizotinib therapy of the 159 patients with single ROS1 fusion grouped according to ROS1 fusion partners. Table S7. Detailed clinicopathologic characteristics and clinical outcomes of the 13 patients with uncommon non-CD74 ROS1 fusions. Table S8. Detailed clinicopathologic characteristics and clinical outcomes of the patients with non-reciprocal/reciprocal ROS1 translocations. Table S9. Comparison of concurrent mutation according to ROS1 mutation. Table S10. Cox regression analysis for progression-free survival (n=168). Table S11. Detailed clinicopathological characteristics and clinical outcomes of the 9 patients with concomitant driver mutations. Table S12. Detailed clinicopathological characteristics and clinical outcomes of the 8 patients with concomitant brain and non-brain progression on first-line crizotinib therapy. Table S13. Clinicopathological characteristics of the patients with brain progression and non-brain progression on first-line crizotinib therapy
Genes (39): AKT1 ALK APC AR ARID1A ATM ATR B2M BARD1 BCL2L11 BCOR BLM BRAF BRCA1 BRCA2 BRINP3 BRIP1 CARD11 CASP8 CBL CCND1 CCNE1 CD274 CD74 CDH18 CDK4 CDK6 CDKN1A CDKN1B CDKN2A CHEK1 CHEK2 CREBBP CSMD3 CTNNB1 CYP2D6 DIS3 DNMT3A DPYD

Column: 12916_2021_2082_MOESM2_ESM.docx-0-gene_1
Genes (39): EGFR EMSY EP300 EPHA3 EPHA5 EPHA7 EPHB1 ERBB2 ERBB3 ERBB4 ESR1 FANCA FANCI FAT3 FBXW7 FGF19 FGF3 FGF4 FGFR1 FGFR2 FGFR3 FLT1 FLT3 FLT4 GATA2 GATA3 GRIN2A H1-2 H3-5 H3C2 H3C8 HGF HRAS IDH1 IDH2 IGF2 IKZF1 IL7R INHBA

Column: 12916_2021_2082_MOESM2_ESM.docx-0-gene_2
Genes (39): JAK1 JAK2 KDM5A KDM6A KDR KEAP1 KIT KMT2D KRAS LRP1B MAP2K1 MAP3K13 MAX MCL1 MEN1 MET MLH1 MRE11 MSH2 MSH6 MTOR MUTYH MYC MYCN NAV3 NBN NF1 NFE2L2 NOTCH1 NRAS NTRK1 NTRK2 NTRK3 PAK5 PALB2 PARP1 PDGFRA PDGFRB PIK3C2G

Column: 12916_2021_2082_MOESM2_ESM.docx-0-gene_3
Genes (39): PIK3C3 PIK3CA PIK3CG PIK3R1 PMS2 POLD1 POLE POM121L12 PPP2R1A PRKDC PTEN PTPRD PTPRT RAD50 RAD51B RAD51C RAD51D RAD54L RAF1 RARA RB1 RBM10 RET RNF43 ROS1 RUNX1 SETD2 SMAD4 SMARCA4 SOX2 SOX9 SPOP SPTA1 SRC STAG2 STK11 TBX3 TERT TGFBR2

Column: 12916_2021_2082_MOESM2_ESM.docx-0-gene_4
Genes (12): NRG1 TP53 TP63 TRIM58 TRPC5 U2AF1 UGT1A1 VEGFA VEGFB VEGFC VHL YES1

Column: 12916_2021_2082_MOESM2_ESM.docx-2-Gene_L
Genes (11): ADGRV1 BTBD9 CD44 HMGXB3 LRRK2 MRAS PUM1 ROS1 SLC34A2 SPEF2 SPOCK1

Column: 12916_2021_2082_MOESM2_ESM.docx-2-Gene_R
Genes (9): ACTMAP CD74 EZR GTF2E2 QKI RBPMS ROS1 SDC4 XPNPEP1
